Source: Rummagene, which extracts columns of genes from supplementary tables. Genes are given as human symbols even where the study used another organism, and not in the table's order.

Genes (6): CD274, CD4, CD68, CD8A, FOXP3, MSR1
Column: CAS-109-863-s004.xlsx-Sheet1-Supplementary_Table_2_Primary_antibodies
Caption: as described previously.14 We used 4‐μm‐thick serial sections of representative blocks with antibodies (Table **S2**)  Click here for additional data file

Paper: PMC5834786
